Paper: PMC12002738
Gene lists read by software from the paper's tables and supplementary files (Rummagene). Names were converted to human gene symbols, whatever the organism studied; row order is not kept.

Column: ETJ-24-0348.nxml-Table_2-Mutated_gene
Genes (24): NKX2-1 NTN1 TUBB1 GLIS3 SALL1 FOXE1 GNAS TSHR EIF4B UBR1 PAX8 TBX1 PDE4D KAT6B JAG1 KDM6A CDC42 TRPC4AP DYRK1A PRKAR1A ELN CDCA8 GBP1 KMT2D
